Paper: PMC12611787 (part 13 of 14)
Source: Rummagene, which extracts columns of genes from supplementary tables. Genes are given as human symbols even where the study used another organism, and not in the table's order.

Column: 41587_2024_2512_MOESM6_ESM.xlsx-B3_RNAbind-external_gene_name
Genes (1479): A1CF, AARS1, AARS2, ABCB7, ABCE1, ABCF1, ABCF2, ABHD12, ABITRAM, ACAA1, ACAD9, ACADL, ACADM, ACADS, ACAN, ACLY, ACO1, ACO2, ACOT9, ACSL3, ACTA2, ACTN3, ACTR3, ADAD1, ADAD2, ADARB1, ADARB2, ADAT1, ADD1, ADD3, ADGRV1, ADISSP, AEN, AFG2A, AFG3L2, AGAP1, AGO1, AGO2, AGO3, AGO4, AHCYL1, AHCYL2, AHNAK, AHNAK2, AIMP1, AK4, ALDH2, ALDH6A1, ALG13, ALKBH1, ALKBH5, AMMECR1, AMN, AMT, ANAPC1, ANG, ANGEL1, ANGEL2, ANKRD17, ANLN, ANP32B, ANXA1, ANXA11, ANXA2, ANXA6, ANXA7, AP1B1, AP2A2, AP2M1, API5, APOL2, ARB2A, ARCN1, ARF5, ARFGEF1, ARGLU1, ARHGDIA, ARHGDIB, ARHGEF1, ARHGEF12, ARMCX2, ARPC1B, ARPC3, ARPC4, ARPP19, ASCC1, ATIC, ATOX1, ATP13A1, ATP5F1A, ATP5F1B, ATP5F1C, ATP5ME, ATP5MF, ATP5PB, ATP5PO, ATP6V0A1, ATP6V1A, ATXN1, ATXN1L, ATXN2L, AUH, AZGP1, BAG3, BCL2L2-PABPN1, BCLAF3, BICC1, BIN1, BLVRB, BMS1, BOLA1, BRIX1, BSG, BTF3L4, BYSL, BZW1, BZW2, C11orf58, C11orf68, C11orf98, C12orf43, C1orf35, C1orf52, C2CD5, C2orf68, C5orf24, C9orf78, CA2, CADM1, CALD1, CALR, CANX, CAPG, CAPN5, CAPRIN1, CAPRIN2, CAPZB, CARS1, CASC3, CAVIN1, CAVIN2, CCDC12, CCDC124, CCDC137, CCDC43, CCDC47, CCDC50, CCDC9, CCNL1, CCNT2, CCT2, CCT3, CCT5, CCT6A, CD2BP2, CDC40, CDC42EP4, CDK11B, CDK12, CDK13, CDKN2AIP, CDV3, CELF2, CELF4, CELF5, CELF6, CENATAC, CEP152, CEP192, CFDP1, CFL1, CHERP, CHGA, CHORDC1, CIRBP, CISD1, CISD2, CKAP4, CKAP5, CKMT1A, CLASP1, CLASP2, CLIC1, CLPX, CLTB, CLTC, CMAS, CMSS1, CNDP2, CNN1, CNN3, CNOT1, CNOT6L, CNP, COBL, COIL, COPA, CORO1B, COX4I1, COX6B1, COXFA4, CPEB2, CPEB3, CPEB4, CPSF1, CPSF2, CPSF3, CPSF6, CPSF7, CPT2, CRYAB, CRYZ, CS, CSE1L, CSTB, CSTF1, CSTF2, CSTF2T, CSTF3, CTIF, CTTN, CTU1, CTU2, CWC15, CWC22, CWF19L2, CYB5B, CYB5R3, CYC1, CYCS, CYFIP1, CYTH2, DAP3, DARS1, DAZAP1, DBR1, DCAF13, DCAF7, DCAKD, DCP2, DCPS, DECR1, DENR, DERL2, DES, DGCR8, DHCR24, DHFR, DIMT1, DIS3, DIS3L, DIS3L2, DKC1, DLD, DMAC2, DNAJA1, DNAJB12, DNAJC13, DNAJC17, DNAJC8, DNAJC9, DND1, DNM2, DNTTIP2, DOCK7, DPPA5, DPYSL2, DRG1, DRG2, DROSHA, DSP, DST, DTD2, DUS2, DUS3L, DUSP11, DUT, DYNC1H1, DYNC1I2, DYNC1LI2, EARS2, EBNA1BP2, ECHS1, ECI1, EDC4, EEF1A1, EEF1A2, EEF1B2, EEF1G, EEFSEC, EFHD2, EFL1, EFTUD2, EHD1, EIF1, EIF1AD, EIF1AX, EIF1B, EIF2A, EIF2B1, EIF2B2, EIF2B3, EIF2B4, EIF2B5, EIF2D, EIF2S1, EIF2S2, EIF2S3, EIF3A, EIF3B, EIF3D, EIF3F, EIF3G, EIF3H, EIF3I, EIF3K, EIF3L, EIF3M, EIF4E3, EIF4ENIF1, EIF4G1, EIF4G3, EIF4H, EIF5, EIF5A, EIF5A2, EIF5B, ELAC1, ELAC2, ELAVL2, ELOF1, EMC1, EMD, ENDOG, ENDOU, ENDOV, ENOX1, EPB41L2, EPHB3, EPRS1, EPS15L1, ERAL1, ERGIC1, ERI2, ERI3, ERN1, ERN2, ERP29, ESF1, ESRP1, ESRP2, ESYT1, ETF1, ETFA, ETFB, EXD1, EXD2, EXO1, EXOG, EXOSC1, EXOSC2, EXOSC3, EXOSC4, EXOSC5, EXOSC6, EXOSC7, EXOSC8, EXOSC9, EZR, FABP5, FADS2, FAM120A, FAM120C, FAM133B, FAM193A, FAM32A, FAM50A, FARS2, FARSA, FARSB, FASTKD2, FASTKD4, FASTKD5, FAU, FBLL1, FBN1, FECH, FIP1L1, FKBP15, FKBP3, FMC1-LUC7L2, FNDC3B, FRG1, FYTTD1, G3BP1, GALNT1, GANAB, GAR1, GAS2, GATM, GCLM, GCN1, GDI2, GEMIN4, GEMIN5, GFM1, GFM2, GIGYF1, GIGYF2, GLG1, GLUD1, GNE, GNL2, GNL3, GNL3L, GOLPH3L, GOT2, GPATCH1, GPATCH4, GPHN, GPI, GPKOW, GPS1, GRB7, GRN, GRSF1, GRWD1, GTPBP2, GTPBP4, GUF1, HABP4, HADHA, HADHB, HAPLN1, HAUS6, HBS1L, HDLBP, HEATR1, HEATR6, HECA, HECTD1, HENMT1, HEXIM2, HIBADH, HINT1, HIP1, HMCES, HMMR, HNRNPA3, HNRNPDL, HNRNPF, HNRNPH1, HNRNPH2, HNRNPH3, HNRNPL, HNRNPLL, HNRNPM, HNRNPR, HNRNPUL2, HSD17B10, HSD17B4, HSD17B8, HSDL2, HSPA5, HSPA9, HSPBP1, HSPD1, HSPE1, HSPG2, HSPH1, HTATSF1, HYOU1, IARS1, IARS2, IBA57, IBTK, ICE1, ICE2, IDH1, IDH2, IDH3A, IDO1, IFIT1B, IGF2BP1, IGF2BP2, IGF2BP3, IGF2R, IK, IMMT, IMP3, IMP4, IMPDH2, INTS10, INTS3, INTS7, INTS9, IPO5, IPO7, IQGAP1, IREB2, ISG15, ISG20, ISG20L2, ISY1-RAB43, JAKMIP1, JPT1, JPT2, KARS1, KHDC1, KHDC1L, KHDC3L, KHDC4, KHDRBS1, KHDRBS2, KHDRBS3, KHNYN, KIAA0232, KIAA1217, KIF14, KIF1B, KIF1C, KIF20B, KIF5C, KNOP1, KNSTRN, KPNA2, KPNB1, KRI1, KRR1, KRT76, KRT8, KTN1, L1TD1, LACTB2, LAMP1, LARP1B, LARP4, LARP4B, LARP6, LARP7, LASP1, LCP1, LDB3, LENG8, LGALS1, LGALS3, LIN7C, LLPH, LMAN2, LMF2, LONP1, LRP1, LRRC47, LRRC59, LSG1, LSM10, LSM11, LSM14B, LSM3, LSM4, LSM5, LSM8, LTV1, LUC7L, LUC7L3, LUZP1, MACF1, MACO1, MAD1L1, MAGEE1, MAGOH, MAK16, MANF, MAP1B, MAP4, MAP4K5, MAPRE1, MARCKS, MARF1, MARS2, MAT1A, MAT2A, MATN1, MBNL1, MBNL3, MCAM, MCAT, MCRIP2, MCTS1, MDH2, MDN1, MEPCE, METAP1, METAP2, METTL1, METTL14, METTL16, MEX3A, MEX3B, MEX3C, MFAP1, MFGE8, MICOS13, MIF, MIF4GD, MKI67, MKRN2, MLEC, MMGT1, MOCS3, MOGS, MPG, MPHOSPH6, MRM1, MRM3, MRPL1, MRPL10, MRPL11, MRPL12, MRPL13, MRPL15, MRPL16, MRPL18, MRPL19, MRPL2, MRPL20, MRPL21, MRPL22, MRPL23, MRPL32, MRPL37, MRPL4, MRPL41, MRPL44, MRPL45, MRPL48, MRPL50, MRPL53, MRPL57, MRPL58, MRPL9, MRPS10, MRPS11, MRPS15, MRPS16, MRPS17, MRPS18C, MRPS2, MRPS23, MRPS25, MRPS27, MRPS30, MRPS31, MRPS35, MRPS5, MRPS6, MRPS7, MRPS9, MRRF, MRTO4, MSI1, MSI2, MSN, MSR1, MT-CO2, MT1F, MTBP, MTHFD1L, MTHFD2, MTHFSD, MTIF2, MTIF3, MTPAP, MTRES1, MTRF1, MTRF1L, MTRFR, MVK, MYADM, MYBPC3, MYH10, MYH4, MYH6, MYH9, MYL12A, MYL4, MYL6, MYO18A, MYO5A, MYOF, MYOM1, N4BP1, N4BP2, NACA, NAF1, NANOS2, NANOS3, NCBP1, NCBP3, NCEH1, NCKAP1, NCLN, NDC1, NDRG2, NDRG4, NDUFA10, NDUFA12, NDUFA6, NDUFA7, NDUFA9, NDUFS1, NDUFS3, NDUFV3, NEDD4, NELFCD, NELFE, NEMF, NES, NGRN, NHP2, NIP7, NKAP, NMD3, NME1, NMT1, NNT, NOA1, NOB1, NOC3L, NOCT, NOL10, NOL11, NOL12, NOL7, NOL8, NOL9, NOM1, NOMO1, NOP10, NOP14, NOP16, NOP53, NOP56, NOP58, NOP9, NOSIP, NPM3, NSA2, NSFL1C, NSRP1, NT5DC2, NTNG2, NTPCR, NUCLEOLIN, NUDC, NUDT1, NUDT16, NUDT16L1, NUDT21, NUDT4, NUDT5, NUDT7, NUP155, NUP160, NUP205, NUP210, NUP50, NUP54, NUP85, NUP88, NUP93, NUSAP1, NVL, NXF1, NXF3, OAS1, OAS2, OAS3, OASL, OBSCN, OBSL1, OCIAD1, ODF2, OGDH, OLA1, OOEP, OR11H1, OR12D2, OR12D3, OR13C4, OR13C9, OR1B1, OR1E2, OR1I1, OR1J1, OR1L4, OR1S1, OR2AG1, OR2B6, OR2L8, OR2T11, OR4C16, OR4D1, OR51F1, OR52R1, OR5D13, OR5L1, OR7A10, OR7C2, OR8B3, OR8B4, OR8D2, OR8K3, OR8S1, OR8U3, ORC3, OTUD4, OXCT1, P4HB, PABPC1, PABPC1L, PABPC4, PABPC4L, PABPC5, PABPN1L, PACSIN2, PAFAH1B1, PAIP1, PAIP2, PAIP2B, PAK1IP1, PAN2, PAN3, PAPOLA, PAPOLB, PAPOLG, PARN, PATL1, PATL2, PCED1B, PCF11, PCID2, PCLAF, PCNP, PCP4, PDAP1, PDCD11, PDCD4, PDCD6, PDCD6IP, PDE12, PDIA3, PDIA4, PDIA6, PDK3, PDLIM3, PDXDC1, PEBP1, PECAM1, PELO, PELP1, PGRMC2, PHAX, PHGDH, PICALM, PIGS, PITPNA, PITRM1, PIWIL1, PIWIL2, PIWIL4, PKM, PKP1, PKP2, PLD6, PLEC, PNISR, PNKP, PNLDC1, PNN, PNO1, PNPT1, POGLUT1, POLDIP3, POLL, POLR1A, POLR1E, POLR1F, POLR2E, POLR2G, POLR2J, POLR3H, POLRMT, POP1, POP4, POP5, PPAN, PPFIBP1, PPIA, PPIC, PPID, PPIE, PPIG, PPIL4, PPP1R8, PPP1R9B, PPWD1, PRC1, PRCC, PRDX1, PRDX4, PRDX6, PRKCSH, PRKRA, PRKRIP1, PRORP, PRP4K, PRPF19, PRPF3, PRPF38A, PRPF38B, PRPF4, PRPF40A, PRR3, PRRC2A, PRRC2B, PRRC2C, PRSS1, PSAP, PSMA5, PSMD4, PSTK, PTBP1, PTBP2, PTBP3, PTCD1, PTCD2, PTCD3, PTDSS1, PTGES3, PTMS, PTRH2, PUF60, PUM1, PUM2, PUM3, PUS1, PUS10, PUS3, PUS7, PUS7L, PUSL1, PWP1, PYCR2, PYGB, PYGM, PYM1, QKI, R3HCC1L, R3HDM1, R3HDM2, RAB11A, RAB2B, RAB6A, RAB7A, RACK1, RAD21, RAD51AP1, RAE1, RALYL, RAMAC, RAN, RANBP1, RANBP10, RANGAP1, RAP1GAP2, RARS1, RAVER1, RAVER2, RBBP6, RBFOX1, RBFOX3, RBM11, RBM12, RBM12B, RBM15, RBM15B, RBM17, RBM18, RBM19, RBM20, RBM22, RBM24, RBM25, RBM26, RBM27, RBM28, RBM3, RBM33, RBM34, RBM38, RBM39, RBM4, RBM41, RBM42, RBM43, RBM44, RBM45, RBM46, RBM47, RBM4B, RBM8A, RBMS1, RBMS2, RBMS3, RBMX, RBMX2, RBMXL2, RBMY1B, RBPMS2, RCC1L, RCC2, RDM1, RDX, RER1, REXO2, REXO5, RFC3, RFTN1, RIDA, RIOK3, RNASE1, RNASE12, RNASE4, RNASE6, RNASE9, RNASEH1, RNASEH2A, RNASEH2B, RNASEK, RNASEL, RNASET2, RNF213, RNF214, RNMT, RNPC3, RNPEP, RNPS1, RPF1, RPF2, RPL10, RPL10A, RPL10L, RPL11, RPL12, RPL13, RPL13A, RPL14, RPL15, RPL17-C18orf32, RPL18, RPL18A, RPL19, RPL21, RPL22, RPL22L1, RPL23, RPL26, RPL27, RPL28, RPL3, RPL30, RPL31, RPL32, RPL34, RPL35, RPL36, RPL36A, RPL37, RPL37A, RPL38, RPL4, RPL5, RPL6, RPL7A, RPL8, RPLP0, RPLP2, RPN1, RPN2, RPP14, RPP21, RPP30, RPP38, RPP40, RPRD1B, RPRD2, RPS10, RPS11, RPS12, RPS13, RPS14, RPS15, RPS15A, RPS17, RPS18, RPS19, RPS2, RPS20, RPS21, RPS23, RPS24, RPS25, RPS26, RPS28, RPS5, RPS7, RPS8, RPS9, RPSA, RPUSD1, RPUSD2, RPUSD3, RPUSD4, RRBP1, RRP1, RRP12, RRP15, RRP36, RRP7A, RRP9, RRS1, RSL1D1, RSL24D1, RSRC2, RTCA, RTCB, RTN4, RTP4, S100A11, SAMD4A, SAMHD1, SARS2, SART1, SBDS, SCAF1, SCAF11, SCAF4, SCAF8, SCFD1, SCP2, SCYL1, SDAD1, SDC4, SDE2, SDHA, SDHC, SEC22B, SEC24C, SEC31A, SEC61A1, SEC61B, SEC62, SEC63, SECISBP2, SECISBP2L, SEPSECS, SEPTIN11, SERBP1, SERPINB5, SERPINB8, SERPINH1, SF3A1, SF3A2, SF3A3, SF3B2, SF3B4, SF3B5, SF3B6, SFI1, SFN, SFSWAP, SH3BGRL, SH3KBP1, SHFL, SHMT1, SHMT2, SHOC2, SIDT1, SIDT2, SINHCAF, SLC25A11, SLC25A20, SLC25A3, SLC27A4, SLC2A3, SLC3A2, SLC4A1AP, SLC4A2, SLC75A1, SLFN14, SLIRP, SLPI, SLTM, SLU7, SLX9, SMCHD1, SMG1, SMG5, SMG7, SMOC1, SMU1, SNCG, SNIP1, SNRNP35, SNRNP70, SNRPA, SNRPA1, SNRPB2, SNRPC, SNTB1, SNU13, SNUPN, SOD1, SORL1, SPAG7, SPAG9, SPATS2, SPATS2L, SPCS2, SPECC1L, SPOUT1, SPTAN1, SPTBN1, SRBD1, SREK1, SRFBP1, SRP14, SRP19, SRP54, SRP68, SRP72, SRP9, SRPK1, SRPK2, SRPRA, SRRM1, SRRM2, SRRM3, SRRM4, SRRT, SRSF1, SRSF10, SRSF11, SRSF12, SRSF3, SRSF4, SRSF5, SRSF6, SRSF7, SRSF9, SSBP1, SSR1, SSU72, ST13, STAP1, STAU1, STAU2, STIP1, STOML2, STRAP, STRBP, STXBP5, SUCLG1, SUGP1, SUGP2, SUN1, SURF2, SURF6, SWAP70, SWT1, SYF2, SYNCRIP, SYNPO, SYNPO2, TACO1, TAGLN, TAGLN2, TARBP1, TARBP2, TARS1, TARS2, TATDN2, TBCA, TBL2, TBL3, TCEAL5, TCEAL6, TCOF1, TEFM, TELO2, TENT4B, TENT5C, TEX10, TEX19, TEX2, TFIP11, TGM2, THOC1, THOC2, THOC3, THOC5, THOC6, THOC7, THOP1, THUMPD1, THUMPD2, THUMPD3, TIA1, TIAL1, TIMM8B, TIMM9, TJP1, TJP2, TKT, TLR7, TLR8, TMA16, TMA7, TMCO1, TMED10, TMED9, TMEM167A, TMEM209, TMEM214, TMX2, TNPO1, TNPO2, TNPO3, TNRC6B, TNRC6C, TNS1, TOGARAM1, TOP2A, TOP3B, TOR1AIP1, TPD52L2, TPI1, TPM1, TPPP, TPPP3, TPRN, TPT1, TPX2, TRA2A, TRA2B, TRAP1, TRIM2, TRIR, TRMO, TRMT10A, TRMT10B, TRMT10C, TRMT2A, TRMU, TRNAU1AP, TRNT1, TRUB1, TRUB2, TSEN15, TSEN2, TSEN34, TSEN54, TSFM, TSLIG3A, TSLIG3B, TSN, TSNAX, TSR1, TST, TTC3, TUBA1B, TUBA1C, TUBA3D, TUBB, TUBB4B, TUBG1, TUFM, TUT1, TWF1, TWF2, TXLNA, TXN, TXNL1, TYMS, TYW5, U2AF1, U2AF1L4, U2AF2, U2SURP, UBAP2, UBAP2L, UBE2D1, UBL4A, UBXN8, UHMK1, UMPS, UNC45B, UNC50, UNK, UNKL, UPF2, UPF3A, UPF3B, UQCRC1, UQCRC2, URB1, URB2, USB1, USO1, USP10, USP14, USP24, USP36, USP42, USP5, USP54, USP9X, UTP11, UTP14A, UTP15, UTP18, UTP20, UTP23, UTP25, UTP4, UTP6, VAPA, VAPB, VARS1, VCL, VCP, VIM, VIRMA, VMA22, VPS11, VPS35, VPS4B, VPS52, VWA5A, WAPL, WASHC5, WBP11, WDR1, WDR3, WDR36, WDR46, WDR74, WDR75, WDR83, WRAP53, XAB2, XPNPEP3, XPO1, XPO5, XPOT, XRN1, XTBD1, YARS1, YARS2, YBEY, YES1, YME1L1, YRDC, YTHDC1, YTHDF1, YTHDF2, YTHDF3, ZC3H11D

Column: 41587_2024_2512_MOESM6_ESM.xlsx-B4_nucleus-ensembl_gene_id
Genes (1717): AAAS, AAGAB, AARSD1, ABCB8, ABCG2, ABHD14B, ABHD5, ABI1, ABTB2, ACAD11, ACADVL, ACBD5, ACHE, ACOT13, ACOT7, ACP3, ACR, ACRBP, ACSL5, ACSL6, ACSS2, ACTL7A, ACTRT3, ADAM10, ADAP1, ADD2, ADH5, ADI1, ADIG, ADK, ADRM1, AFAP1L1, AFMID, AGBL5, AGGF1, AGL, AGPAT3, AGPAT5, AGPS, AGTPBP1, AIF1, AIFM1, AIMP2, AIPL1, AK7, AKAP3, AKAP4, AKAP6, AKAP7, AKIP1, AKIRIN1, AKIRIN2, AKR1B1, ALAD, ALAS1, ALB, ALDH1A1, ALDH1B1, ALDH3A2, ALDH7A1, ALDOB, ALG2, ALKBH4, ALKBH6, ALOX5, ALOX5AP, ALPK2, ALPK3, ALS2, AMDHD2, AMER1, AMFR, AMIGO2, AMOTL1, ANAPC11, ANAPC13, ANAPC15, ANAPC16, ANAPC2, ANAPC4, ANAPC5, ANAPC7, ANK1, ANKRD11, ANKRD12, ANKRD2, ANKRD23, ANKRD28, ANKRD37, ANKRD55, ANKS1A, ANKS1B, ANO2, ANO7, ANXA5, AP1AR, AP3B2, AP5S1, APAF1, APBA1, APBA3, APBB2, APCS, APEH, APEX2, APLP2, APOA1, APOE, APPBP2, APPL1, APPL2, APRT, AQP1, AREL1, ARG1, ARHGAP17, ARHGAP22, ARHGAP28, ARHGAP39, ARHGEF10, ARHGEF7, ARK2C, ARK2N, ARL2, ARL3, ARL4A, ARL4D, ARL6IP4, ARMC12, ARVCF, ASB10, ASL, ASPA, ASPH, ASPM, ASPSCR1, ASRGL1, ASS1, ATAD5, ATE1, ATG16L2, ATOSB, ATPAF2, ATRAID, ATRIP, AURKAIP1, AURKC, AZIN2, B9D2, BAALC, BAG1, BAG5, BAIAP2L1, BBS4, BBS7, BCAS1, BCAS3, BCAT2, BCCIP, BCDIN3D, BCHE, BCL2L10, BCL2L12, BCL2L15, BCL7A, BDH1, BECN1, BEX4, BIRC7, BIVM, BKGD, BLMH, BLOC1S2, BLTP1, BMP2K, BNIP1, BNIP2, BNIP3L, BNIPL, BOK, BRAT1, BRMS1L, BRSK1, BTBD10, BTBD7, BTBD8, BTD, BUB1, BUB1B, C12orf71, C16orf46, C16orf78, C19orf33, C19orf47, C19orf53, C1orf174, C2CD2, C2CD4B, CABLES1, CABYR, CALB1, CALB2, CALCA, CALCOCO2, CAMK1, CAMK2N2, CAND2, CAPN10, CAPN2, CAPN7, CAPZA3, CASP14, CASP2, CASP6, CASR, CATIP, CAV2, CBR1, CBR3, CBS, CBY1, CCDC106, CCDC110, CCDC174, CCDC181, CCDC51, CCDC85B, CCDC86, CCDC89, CCDC91, CCHCR1, CCIN, CCNB1IP1, CCNDBP1, CCNF, CCNG1, CCNH, CCNJ, CCNJL, CCNK, CCNL2, CCNO, CCS, CD44, CD79B, CDC14A, CDC14C, CDC16, CDC20, CDC23, CDC25A, CDC25C, CDC26, CDC27, CDC7, CDCA4, CDCA5, CDCA7, CDCA8, CDK10, CDK14, CDK20, CDK5R1, CDKL1, CDKL2, CDKL3, CDKL5, CDKN1C, CDT1, CELSR1, CEMIP, CENPU, CEP164, CEP170, CEP20, CEP290, CEP350, CEP43, CEP57, CEP70, CEPT1, CERKL, CERT1, CFAP20DC, CFAP263, CFAP68, CFH, CFI, CFL2, CGRRF1, CHCHD1, CHEK2, CHFR, CHID1, CHP2, CHRNA4, CHTF18, CHTF8, CHURC1, CIAPIN1, CIART, CIDEA, CIDEC, CIMAP3, CIMIP2A, CIMIP2C, CINP, CIPC, CLASRP, CLCC1, CLDN19, CLEC3B, CLGN, CLIC3, CLIC4, CLINT1, CLK1, CLK2, CLK3, CLK4, CLN3, CLN6, CLNS1A, CLP1, CLSPN, CLSTN1, CMIP, CMPK1, CMPK2, CMTM2, CMTM3, CMTR1, CMTR2, CNEP1R1, CNOT10, CNOT11, CNOT12, COASY, COG3, COLEC10, COMMD5, COPE, COPS3, COPS4, COPS6, COPS7A, COPS7B, COPS8, COQ7, COTL1, COXFA4L3, CPD, CPS1, CPTP, CRABP2, CRACR2A, CRADD, CRBN, CRCP, CRHBP, CRIPTO, CRISP1, CRYAA, CRYBA1, CRYGB, CRYGC, CRYGD, CSNK2A2IP, CSPP1, CST3, CSTA, CSTPP1, CTC1, CTDNEP1, CTDP1, CTDSP1, CTDSP2, CTDSPL, CTDSPL2, CTNND2, CTSA, CTSB, CTSG, CUEDC2, CUL3, CUL4A, CUL5, CUL7, CUTC, CWC27, CXADR, CXorf49B, CYB5R2, CYTIP, DAB2, DACT1, DAG1, DARS2, DAZAP2, DBF4, DBI, DCAF17, DCAF8, DCK, DCLK3, DCLRE1B, DCP1B, DCUN1D4, DCXR, DDI2, DDIAS, DEDD, DEDD2, DEF6, DENND2B, DENND4B, DEPDC1, DEPDC5, DESI1, DET1, DFFA, DGUOK, DHCR7, DHRS4, DIP2A, DIP2B, DISC1, DLC1, DLGAP5, DLST, DMD, DMP1, DMPK, DNAAF1, DNAAF11, DNAJB11, DNAJB2, DNAJB4, DNAJB5, DNAJB6, DNAJB8, DNAJB9, DNAJC27, DNAJC7, DNASE1, DNASE1L3, DNPEP, DNPH1, DNTT, DOCK1, DOK1, DONSON, DPH1, DPH3, DPM1, DPP3, DPP8, DPPA4, DPY19L2, DSCC1, DTL, DTNBP1, DUSP14, DUSP18, DUSP21, DUSP22, DUSP23, DUSP26, DXO, DYNLL1, DYNLL2, DYNLT3, DYNLT4, DYRK2, DYRK3, EAF1, EAPP, ECI2, ECT2, EDRF1, EEF1E1, EEPD1, EFCAB6, EFNB1, EHHADH, EI24, EID3, ELL, ELL2, ELL3, ELP5, EMC2, EME1, ENG, ENOPH1, ENTPD7, EPHA6, EPM2A, EPM2AIP1, EPN1, EPN2, EPN3, EQTN, ERCC8, ERRFI1, ESD, ESPL1, ETHE1, EVC2, EVI5, EXO5, F8A3, FABP4, FABP7, FADS1, FAHD1, FAM107A, FAM110C, FAM111A, FAM120B, FAM162A, FAM169A, FAM209B, FAM220A, FAM3B, FAM50B, FAM53A, FAM76B, FANCB, FANCC, FANCE, FANCF, FANCI, FASTK, FAT1, FAT2, FBXL14, FBXL3, FBXL4, FBXO22, FBXO3, FBXO38, FBXO43, FBXO6, FBXO7, FBXO8, FCF1, FDPS, FEM1B, FERMT2, FGD2, FHIT, FIBP, FIGN, FIGNL1, FILIP1L, FKBP4, FKBP6, FKTN, FLII, FLT3, FMN1, FMN2, FMO5, FNDC8, FNIP2, FOXL3, FRA10AC1, FRK, FSBP, FSD1, FSTL3, FTH1, FTMT, FTO, FUNDC2, FYRD1, FZR1, G6PD, GAB3, GABRB1, GADD45GIP1, GAPDHS, GARIN2, GARIN3, GARIN4, GARRE1, GBP2, GBP4, GCH1, GCHFR, GCK, GCKR, GDAP1, GEM, GEMIN6, GEMIN7, GEMIN8, GET3, GGA1, GGH, GGN, GGNBP2, GHDC, GHRHR, GID8, GIMAP8, GINS1, GINS2, GINS3, GINS4, GIT2, GLCCI1, GLE1, GLRX, GLRX2, GLRX5, GLUL, GMNC, GNL1, GNPDA2, GNPTAB, GOLGA3, GOLGA4, GOLIM4, GORAB, GOT1, GPC6, GPRASP1, GPRASP2, GPRASP3, GPRC5B, GPRIN1, GPRIN3, GPSM2, GPX1, GRAP2, GRIK4, GRK5, GSTM3, GSTO1, GSTT2, GTF2H5, GTPBP10, GTPBP3, GZMA, H2AP, HACE1, HADH, HAMP, HARBI1, HAUS2, HAUS7, HAX1, HCFC1R1, HECTD2, HECTD3, HECW1, HECW2, HEMGN, HERC2, HERC4, HERC6, HEXD, HINT3, HIPK1, HIPK3, HMBS, HMGCS1, HNMT, HORMAD1, HORMAD2, HPN, HPSE, HSD11B1, HSD17B1, HSPA4, HSPA4L, HSPB2, HSPB3, HSPB6, HSPB7, HSPB8, HSPB9, HTRA2, HTT, HUS1, HUS1B, HYLS1, HYPK, ICA1L, IDE, IDH3B, IDH3G, IER3, IER5L, IFI35, IFITM3, IFRD1, IFRD2, IFT38, IGFALS, IGFBP3, IGFN1, IKBKE, IL16, IL33, ILK, INCA1, INF2, INIP, INTS1, INTS2, INTS5, INTS8, INVS, IPO11, IPO13, IPO8, IPO9, IQCB1, IQSEC1, IQSEC2, IQSEC3, IRAG2, IRAK1BP1, ISOC2, ITFG2, ITGB1BP1, IZUMO4, KANSL1L, KASH5, KATNA1, KATNB1, KATNBL1, KATNIP, KAZN, KCNH2, KCNJ11, KCTD10, KCTD13, KHK, KIAA0513, KIAA1143, KIF18A, KIF18B, KIF23, KIF2B, KIF2C, KIF4A, KIF6, KIFAP3, KLHDC10, KLHDC2, KLHL20, KLHL7, KLK1, KLK6, KPNA1, KPNA3, KPNA6, KPNA7, KRT1, KRT13, KRT14, KRT15, KRT16, KRT18, KRT4, KRT5, KRT7, KRT73, LAGE3, LANCL1, LANCL2, LAP3, LBH, LDHAL6B, LDHC, LEMD2, LENG1, LGALS12, LHPP, LIG1, LIG4, LIMK1, LIMK2, LIN52, LIN9, LONP2, LOX, LPP, LRCH4, LRGUK, LRIF1, LRRC10, LRRC41, LRRC56, LRRCC1, LTA4H, LTC4S, LYRM4, LYZL4, MAB21L1, MAB21L2, MAD2L1, MAD2L1BP, MAEA, MAF1, MAGED2, MAGOHB, MAN1A2, MAP1S, MAP2, MAPK15, MAPK4, MAPK6, MAPKAP1, MARVELD1, MASTL, MAT2B, MBD3L1, MBP, MC1R, MC4R, MCC, MCM10, MCM3AP, MCM8, MCM9, MCMBP, MDFIC, MECR, MEGF8, MEI4, MEIG1, MEMO1, METTL21C, METTL22, MFSD8, MGME1, MGRN1, MGST1, MGST2, MGST3, MICAL2, MICAL3, MID1IP1, MIDN, MIPOL1, MLF1, MLF2, MMP2, MMS22L, MND1, MNS1, MOAP1, MOB2, MOCS2, MON2, MORN3, MOSPD1, MPC2, MPLKIP, MPO, MPP4, MPV17, MRO, MRPL28, MRPL40, MRPS14, MRPS18B, MRPS26, MSRA, MSRB1, MTAP, MTCH2, MTRR, MTUS1, MUS81, MUSTN1, MUTYH, MVB12A, MVB12B, MVP, MYCBP2, MYCT1, MYG1, MYO10, MYO16, MYO1C, MYO6, MYOZ1, MYPN, NAA11, NAA20, NAA38, NACAD, NAE1, NAMPT, NARF, NAV2, NAV3, NCAPG2, NCAPH, NCAPH2, NCF2, NCKIPSD, NDEL1, NDRG1, NDUFA13, NDUFAF3, NDUFAF6, NDUFB4, NDUFB5, NDUFS2, NECAB1, NEDD8, NEDD9, NEIL1, NEK1, NEK11, NEK4, NEK7, NELFA, NELFB, NELL1, NET1, NFATC2IP, NFS1, NFU1, NGLY1, NHEJ1, NHERF2, NHLRC1, NICN1, NIPSNAP3A, NIT1, NLE1, NLRP5, NLRP6, NMNAT1, NMRAL1, NOL3, NOL4, NOL4L, NOS1AP, NOSTRIN, NPC1, NPEPPS, NPLOC4, NPTXR, NQO2, NR2C2AP, NRAP, NRBF2, NREP, NRIP2, NRM, NSMCE4A, NSMF, NT5C, NTAN1, NTAQ1, NTHL1, NUAK1, NUB1, NUBP2, NUDCD1, NUDT12, NUDT6, NUGGC, NUP107, NUP133, NUP188, NUP214, NUP35, NUP37, NUP43, NUP62, NUTM1, NXN, NXNL1, NXT1, NXT2, OAZ2, OAZ3, OCM2, ODAD2, ODAM, ODF1, OGFOD1, OGFR, OGG1, OIT3, OLR1, OMP, OR10A2, OR10A3, OR10A4, OR10A5, OR10G3, OR13J1, OR14K1, OR1F1, OR1Q1, OR2B2, OR2C1, OR2D2, OR2M5, OR3A3, OR4D6, OR4K1, OR4K14, OR4K15, OR4K2, OR51I1, OR51Q1, OR5AU1, OR5C1, OR5F1, OR5I1, OR5M9, OR6F1, OR7G1, OR7G2, OR7G3, OR8J3, OR8K1, OR9K2, ORC4, ORC5, ORC6, OSBP, OSBPL1A, OSBPL3, OSBPL6, OSBPL8, OSGEP, OSTM1, OTUB1, OTUB2, OVCA2, OXR1, P4HA2, PACRG, PAFAH1B2, PALB2, PALLD, PALM, PANK1, PARPBP, PARVA, PASK, PCBD2, PCDHA2, PCIF1, PCLO, PCM1, PDC, PDCD5, PDCD7, PDE4DIP, PDIK1L, PDLIM7, PDS5A, PDXK, PDZD2, PDZD7, PEDS1-UBE2V1, PEF1, PERM1, PEX19, PEX3, PFDN2, PFDN4, PFDN6, PGAM1, PGAM2, PGAP2, PGBDF, PGD, PGK2, PGRMC1, PHACTR1, PHACTR3, PHLDA1, PID1, PIK3R4, PIN4, PIP, PISD, PITHD1, PITPNC1, PJA1, PKIA, PKMYT1, PKP3, PLAC8, PLD4, PLEKHA1, PLEKHA2, PLEKHF1, PLEKHO1, PLIN2, PLK5, PLXNA1, PM20D2, PMCH, PNCK, PNKD, PNMA1, PNMA2, PNMA3, PNP, PNPLA7, PNRC2, POLA2, POLB, POLD2, POLD3, POLDIP2, POLE2, POLG2, POLI, POLM, POLN, POLR1D, POLR1G, POLR2F, POLR2L, POLR2M, POLR3A, POLR3C, POLR3D, POLR3E, POLR3F, POLR3G, POLR3GL, POM121, POMP, PON2, PPIH, PPIL2, PPIL3, PPL, PPM1D, PPM1E, PPM1G, PPM1J, PPM1M, PPP1R13B, PPP1R26, PPP1R7, PPP4R2, PPP6R3, PPT1, PRDX5, PRELID1, PREP, PRIMPOL, PRKAR1A, PRKX, PRM3, PRPF18, PRPF39, PRPF40B, PRR15, PRSS23, PRSS37, PRX, PSKH1, PSMA1, PSMA3, PSMA4, PSMA7, PSMA8, PSMB1, PSMB10, PSMB11, PSMB2, PSMB6, PSMB8, PSMB9, PSMC1, PSMC3, PSMC4, PSMC6, PSMD11, PSMD14, PSMD8, PSME3, PSME3IP1, PSMG1, PSMG2, PSRC1, PTGDS, PTGES, PTGES2, PTGS1, PTH1R, PTHLH, PTK6, PTOV1, PTPMT1, PTPN13, PTPN18, PTPN2, PTPN20, PTPN22, PTPRE, PVALB, PXK, PXT1, QTRT1, R3HDM4, RAB11FIP2, RAB11FIP3, RAB3IP, RABEP2, RABL6, RACGAP1, RAD1, RAD17, RAD21L1, RAD23A, RAD23B, RAD9A, RAD9B, RALGAPA1, RANBP17, RANBP3, RANBP6, RANBP9, RANGRF, RASD1, RASL10A, RASL11A, RASSF2, RB1CC1, RBM48, RCHY1, RCN2, RDH14, REEP6, RERG, RETN, RETSAT, REV1, REXO1, RFWD3, RGN, RGS10, RGS12, RGS13, RGS17, RGS20, RGS22, RGS3, RGS7, RGS7BP, RGS9, RHBDD2, RHOB, RHOC, RHPN2, RIBC2, RIMBP3, RIOK1, RIPPLY1, RIPPLY2, RIPPLY3, RIT2, RITA1, RMDN3, RNASEH2C, RNF111, RNF126, RNF130, RNF146, RNF151, RNF169, RNF180, RNF187, RNF216, RNF34, RNF38, RNF43, RNF7, RNGTT, ROGDI, ROPN1, RP9, RPAIN, RPAP1, RPAP2, RPRD1A, RRM1, RRM2, RRM2B, RSBN1, RSPH1, RSPH4A, RSPO1, RSRC1, RUFY1, RUFY2, RUSC1, RYK, S100A1, S100A13, S100A16, S100A3, S100A4, S100A5, S100A6, S100B, S100PBP, SAC3D1, SACK1G, SAMD11, SAMSN1, SAPCD2, SASH3, SAXO6, SCAMP2, SCCPDH, SCGB1A1, SCO2, SCRN1, SDR39U1, SDR9C7, SEC13, SEC14L2, SEH1L, SELP, SEPHS1, SERAC1, SERGEF, SERPINB10, SERPINB3, SERPINB9, SERTAD3, SERTAD4, SESN1, SESN2, SESN3, SH2B1, SH2D3C, SH3BGRL2, SH3BGRL3, SH3BP4, SH3D19, SH3PXD2B, SHISA5, SHQ1, SIGMAR1, SIK2, SIVA1, SKAP2, SKIC3, SKIDA1, SLAIN2, SLC10A2, SLC11A2, SLC16A3, SLC25A19, SLC25A22, SLC25A42, SLC29A2, SLC2A9, SLC30A1, SLC30A5, SLC50A1, SLC5A5, SLC67A1, SLC7A5, SLC7A6OS, SLFN5, SLX1A, SLX4, SMAGP, SMAP2, SMCR8, SMOX, SMPX, SMTN, SMTNL1, SMUG1, SNAP23, SNAPIN, SNCAIP, SNCB, SNF8, SNRK, SNRNP25, SNRNP27, SNRNP40, SNRNP48, SNTG1, SNX10, SNX15, SNX20, SNX27, SNX6, SOD3, SORBS1, SORBS3, SORT1, SPAG1, SPAG16, SPAG17, SPAG8, SPARC, SPATA13, SPATA2, SPATA22, SPATA24, SPATA3, SPATA33, SPDL1, SPDYA, SPECC1, SPEG, SPG11, SPG21, SPIDR, SPMAP2, SPMIP6, SPMIP9, SPOPL, SPR, SPRN, SPRYD4, SPTBN4, SRGAP2, SSBP2, SSBP3, SSH1, SSH3, SSNA1, SSX2IP, STAMBP, STC1, STK17B, STK24, STK35, STK38, STK39, STK40, STON2, STOX1, STPG1, STRA8, STRIP1, STUB1, STX5, STXBP4, SUGT1, SUN2, SUN3, SUN5, SVIL, SWI5, SWSAP1, SYAP1, SYCE1, SYCE1L, SYCE2, SYCE3, SYCP2, SYMPK, SYN1, SYNE1, SYNE3, SYNE4, SYNPO2L, SYTL2, SYTL4, SYVN1, TACC2, TACSTD2, TAFAZZIN, TAGLN3, TALDO1, TAMALIN, TATDN1, TATDN3, TAX1BP3, TBATA, TBC1D20, TBC1D4, TBCB, TC2N, TCEAL3, TCEAL8, TDP1, TDRP, TECR, TEKT1, TEKT2, TEKT3, TEKT4, TEKT5, TENM1, TENM2, TENM4, TESC, TESK2, TESPA1, TEX11, TEX12, TEX15, TEX35, TFPI2, TGS1, TH, THEMIS, THEMIS2, THNSL1, THRSP, TIMM13, TIMM50, TIMMDC1, TIMP3, TIPIN, TJAP1, TJP3, TKTL1, TMC6, TMC8, TMCO2, TMCO6, TMEM109, TMEM161A, TMEM176B, TMEM18, TMEM190, TMEM201, TMEM38A, TMEM43, TMEM44, TMEM53, TMEM89, TMEM8B, TMEM97, TMOD1, TMUB1, TMX1, TNFAIP1, TNIK, TNIP1, TNK2, TNMD, TNNI2, TNP1, TNP2, TOLLIP, TOMM34, TOP1MT, TOP2B, TOR1A, TOR1AIP2, TOR1B, TP53INP1, TP53INP2, TP53TG5, TPP2, TPRKB, TRAF4, TRAK1, TRAK2, TREX1, TREX2, TRH, TRIM45, TRIM63, TRIM7, TRIT1, TRMT5, TRMT6, TRMT61A, TRNP1, TRO, TRPC7, TSGA10, TSPO, TSSK2, TTBK2, TTC21B, TTC5, TTN, TUBA1A, TUBA3C, TUBB2A, TUBB2B, TUBB3, TUBB4A, TUBB6, TUBD1, TUBGCP5, TXLNG, TXN2, TXNDC2, TXNDC9, TXNIP, TXNL4A, TXNL4B, TXNRD1, TXNRD3, TYR, TYRO3, TYW1, UACA, UBA3, UBA5, UBASH3A, UBASH3B, UBD, UBE2D3, UBE2O, UBE2S, UBE2T, UBE2V2, UBE2W, UBE2Z, UBE3B, UBE3C, UBE4B, UBIAD1, UBLCP1, UBN2, UBOX5, UBQLN1, UBQLN2, UBQLN4, UBXN1, UBXN2B, UBXN4, UBXN6, UBXN7, UCHL1, UCHL3, UCKL1, UFM1, UFSP2, UGDH, UNC45A, UPRT, UQCC2, URGCP, USP1, USP11, USP15, USP18, USP19, USP2, USP25, USP26, USP28, USP31, USP37, USP39, USP4, USP44, USP47, USP48, USP8, USPL1, UTRN, UVSSA, VBP1, VEZT, VGLL4, VLDLR, VPS25, VPS36, VPS37A, VRK3, WARS1, WBP1, WBP4, WDFY1, WDFY3, WDR12, WDR13, WDR18, WDR26, WDR27, WDR4, WDR48, WDR55, WDR6, WDR62, WDTC1, WEE1, WEE2, WHR1, WIPI2, WTAP, WWC2, WWP1, XAF1, XPO4, XPO6, XPO7, XRCC4, XRRA1, YPEL1, YPEL2, YPEL3, YPEL4, ZBP1, ZFTRAF1, ZMPSTE24, ZPBP, ZPBP2
